Paper: PMC4737758
Source: Rummagene, which extracts columns of genes from supplementary tables. Genes are given as human symbols even where the study used another organism, and not in the table's order.

Column: ncomms10500-s2.xls-Sheet1-Unnamed_1
Caption: Supplementary Data 1Representative HiTMMoB data
Genes (51): CCND1, GATA3, POU4F2, FBXW7, PIK3R5, FGFR3, ADGRB3, TP53, ERBB2, JAK3, RHOA, DAPK1, NRAS, MAN2B1, RAF1, KRAS, TYK2, ABL2, EPHA2, PTH2, ESR1, NFE2L2, FGFR2, PIK3CG, JAK2, PDGFRB, JAG1, FGFR1, AKT1, PPP2R1A, VHL, ARAF, PDGFRA, ALK, EGFR, CDK4, BCL2, STK33, TYRO3, STK31, PTEN, TXK, FGFR4, RAB11FIP5, JAK1, ERBB3, CTCF, PRKD1, PAK3, CDK12, MAPK1
